Paper: PMC12605395
Gene lists read by software from the paper's tables and supplementary files (Rummagene). Names were converted to human gene symbols, whatever the organism studied; row order is not kept.

Column: 10238_2025_1904_MOESM1_ESM.docx-0-Abbreviation
Genes (30): C5, C9, CCL2, CCL20, CCL5, CD163, CXCL10, CXCL16, CXCL8, EGF, ICAM1, IL10, IL17A, IL18, IL4, IL6, IL6R, IL7, LEP, LGALS3, LTF, MMP9, MPO, PECAM1, SFTPD, TFPI, THBD, TNFRSF11B, TPO, VEGFA
